Paper: PMC9364093
Gene lists read by software from the paper's tables and supplementary files (Rummagene). Names were converted to human gene symbols, whatever the organism studied; row order is not kept.

Column: mmc3.xlsx-CT1-singlenet-Lgen
Caption: Supplementary data 3
Genes (81): LAMA3, HGF, BMP6, COL4A5, TAC1, VCAN, NTN1, LAMB1, C3, A2M, ADM, THBS2, CRTAM, SLIT1, ANXA1, LAMB2, LIN7C, RELN, SLIT3, SORBS1, ST6GAL1, C1QA, PSEN1, TIMP2, CALCB, NXPH2, ADAM9, ENHO, PTPRC, COL6A1, COL18A1, LAMA5, COL4A3, SEMA3A, LAMA2, FGF2, DLL1, SST, JAG2, DKK2, TNC, LPL, HSP90B1, NID1, DCN, COL9A2, RSPO2, COL4A1, BMP7, HRAS, FGF1, PAPLN, LAMA1, JAG1, PDGFD, FN1, CD14, CALR, GNAI2, COL5A2, LAMA4, CD22, COL9A1, F13A1, NPNT, SEMA3D, COL4A2, CADM1, SERPINF1, SERPINE1, SHANK1, COL16A1, BGN, LAMC1, AGRN, VEGFA, SEMA4F, EMB, PON2, L1CAM, COL9A3

Column: mmc3.xlsx-CT1-singlenet-Rgen
Caption: Supplementary data 3
Genes (70): PTH1R, ITGA1, SLC16A7, TLR4, PTPRC, P2RY13, CXCR4, CRTAM, CADM1, PDGFRA, ITGB1, LRP1, ITGA2, PLXNA4, TLR1, ACVR2B, ACVR2A, SIRPA, CALCRL, BAMBI, PLXDC1, PTPRU, NOTCH3, TLR2, GRM7, ADCYAP1R1, ITGB5, ITGA9, PLXDC2, CSPG4, TSHR, EGFR, HTR2C, ITGB4, NRXN1, UNC5A, ITGAX, EPHB2, NRP1, LRP6, TACR3, NOTCH2, NRP2, ITGA8, TACR1, DYSF, FGFRL1, RNF43, SDC3, NT5E, GPR183, GRM1, RPSA, PTPRF, ITGAV, ITGA3, KREMEN1, CD44, ITGA6, CD22, HTR2A, ACKR3, ROBO2, OPRD1, GPR19, NOTCH1, SSTR2, ITGA7, L1CAM, ACVR1

Column: mmc3.xlsx-CT2-singlenet-Lgen
Caption: Supplementary data 3
Genes (129): AMH, COL9A3, GNAS, ADAM23, VIM, BCAN, LTBP3, TLN1, IL34, CD36, L1CAM, COL4A1, IGF1, SORBS1, LPL, ADM, EFEMP1, FGF13, FGFR2, TCTN1, COL6A1, SERPING1, ADAM10, SEMA6D, VCAN, COL9A1, PTPRZ1, LGI1, TAC1, EDIL3, FGF1, CHRDL1, APP, C3, VIP, COL16A1, COL5A2, HSP90AA1, CACNA2D3, BMP6, CD9, COL5A3, NLGN3, LAMB2, CXCL14, TGFB1, FSTL1, NCAN, EFNB2, EFNA1, HSP90B1, NLGN1, A2M, TGFB2, NXPH2, MFGE8, LAMA1, SLIT2, COL4A2, AGRN, RSPO2, FN1, FGF2, NGF, LAMA2, PAPLN, LGALS1, PDGFD, LAMA3, IL16, CX3CL1, ADAM28, SERPINF1, NLGN2, COL4A3, SEMA4F, SEMA3C, TRIL, JAG2, C1QB, ENHO, CRH, TNC, CD14, EFNA5, SEMA4A, ALCAM, SERPINE1, LTBP1, VEGFA, LAMA4, PLAT, PDGFA, COL4A5, AGT, JAG1, COL9A2, CALR, GREM1, TAC3, SST, LAMB1, PSEN1, GDF11, CSF1, SHANK2, SERPINE2, LRFN2, GNAI2, GPC6, SYK, EMB, LAMC1, DKK2, HRAS, SPP1, THBS2, LGI3, DCN, PTPRC, SEMA3A, C1QA, LAMA5, BGN, CDH4, PDGFC, NRG4, HSPA1A, DLL1

Column: mmc3.xlsx-CT2-singlenet-Rgen
Caption: Supplementary data 3
Genes (105): PLXDC1, NT5E, ERBB4, ITGA6, LRP1, BMPR1B, CD36, TSHR, SIRPA, RNF43, CXCR4, EPHB2, GRIN2D, NOTCH2, ITGA2, ADCYAP1R1, SDC3, TMEM67, NRP2, CNTN1, CSPG4, ITGAV, ITGAX, SSTR2, TACR3, PTH2R, CD44, RGMB, GPR19, GRM7, CD83, ITGA1, MAG, NRXN1, ITGB5, OPRD1, PLXND1, SDC2, PLXNB2, STX1A, ITGA7, S1PR5, NOTCH3, BMPR2, SLC16A7, FGFR3, NRP1, TGFBR2, ITGA3, SMAD3, PLXNB1, CRHR1, BAMBI, PDGFRA, ACVR1, CSF1R, PLXNA4, TLR4, KREMEN1, EGFR, TACR1, ALCAM, ITGB1, TLR1, PTPRU, PTPRC, CD22, CDON, TGFBR1, MAGED1, NOTCH1, ACVR1B, PLXDC2, ITGA8, ITGB4, ITGA9, P2RY12, STX1B, FCGR2A, DDR1, CACNG4, CNR1, FGFRL1, EPHA10, PDGFRB, APLNR, L1CAM, GRM1, CD69, PTH1R, CALCRL, RPSA, GRIN2C, DIP2A, ITGB8, ACVR2A, ACVR2B, KCND2, BMPR1A, TYROBP, HTR2C, CX3CR1, VIPR2, PMP22, OPRM1

Column: mmc3.xlsx-CT3-singlenet-Lgen
Caption: Supplementary data 3
Genes (19): CRTAM, JAG2, LAMB2, L1CAM, CD14, BMP6, COL4A2, COL4A5, EFNA1, C3, SHANK1, BGN, EPHB6, TNC, DCN, LAMA1, COL4A1, COL9A1, VCAN

Column: mmc3.xlsx-CT3-singlenet-Rgen
Caption: Supplementary data 3
Genes (15): ITGA8, ITGA1, TLR2, RIPK1, CADM1, ITGAX, ACVR2B, L1CAM, EPHA7, EFNB2, NOTCH3, ACVR1, SSTR2, TLR1, ITGB1

Column: mmc3.xlsx-CT4-singlenet-Lgen
Caption: Supplementary data 3
Genes (100): RTN4, PSEN1, TGFB1, CSF1, ADM, PDGFC, COL9A1, ANGPT1, NXPH1, GNAS, VCAN, OMG, NTN1, NGF, TNC, GNAI2, PTHLH, CHRDL1, JAG1, THBS2, DCN, CADM1, HSP90B1, OLFM2, TAC3, JAG2, FGF2, SPP1, LAMC1, VEGFA, CRTAM, LAMA2, SEMA3E, GREM1, APP, COL4A1, C1QA, NID1, TGFB2, HLA-A, DLL1, AGT, AGRN, NRG3, TAC1, SEMA3A, LAMB1, ADAM23, LAMB2, LAMA5, LGI1, COL6A1, LGI3, LGALS1, LAMA1, SHANK1, PDGFA, BGN, TF, FGF13, TLN1, COL11A1, CALCB, SLIT1, PDGFD, COL4A3, SERPINF1, EPHB6, COL4A2, APOE, COL18A1, EFNA1, LAMA4, L1CAM, SYK, BCAN, COL9A3, EFNA5, VIP, SERPINE1, EFEMP1, COL4A5, LAMA3, MFGE8, SLIT2, EMB, HLA-E, CD14, HGF, FGFR2, COL16A1, EFEMP2, SST, HRAS, CRH, NRG2, C3, COL9A2, NPNT, EDIL3

Column: mmc3.xlsx-CT4-singlenet-Rgen
Caption: Supplementary data 3
Genes (65): PLXNA4, PLXDC2, NOTCH3, EPHA7, EFNB2, RGMB, PTH1R, CSF1R, NPY1R, PTH2R, GPR162, SLC16A7, CD44, EPHB2, CD247, CRTAM, BMPR2, PLSCR4, ITGAX, SDC2, CSPG4, ACKR3, ITGB5, CACNG8, CD69, RPSA, CD151, ADCYAP1R1, NGFR, EGFR, NRXN2, PDGFRB, TLR4, ITGA3, SCARB1, CADM1, SSTR2, PLXDC1, ROBO2, TLR2, TGFBR2, PTPRC, FCGR2A, TSHR, ITGB1, EPHA10, ITGAV, HRH3, TYROBP, CACNG2, ITGA1, TLR1, TACR3, PTPRR, ADCY7, L1CAM, LRP1, CD83, UNC5D, STX1B, GRM1, NRP1, HTR2C, ACVR1, ERBB4

Column: mmc3.xlsx-CT5-singlenet-Lgen
Caption: Supplementary data 3
Genes (38): SEMA4A, TF, LAMA1, IGF1, TGFB2, BMP6, NGF, OMG, P4HB, LPL, C1QA, SYK, TNC, SPP1, RTN4, CD14, C3, APP, NXPH2, TAC3, MFGE8, HSP90B1, COL4A5, CHRDL1, AMH, FGF2, VCAN, VEGFA, APOE, EDIL3, GREM1, SERPINF1, NID1, AGT, JAG1, SERPINE1, LGALS1, GNAI2

Column: mmc3.xlsx-CT5-singlenet-Rgen
Caption: Supplementary data 3
Genes (36): BAMBI, GPR183, TLR2, IGF1R, CSPG4, ACVR2A, ACVR1, CD44, LRP1, TLR1, ACVR2B, P2RY13, TACR1, ITGAV, BMPR1A, PLXNB2, PMP22, S1PR1, ITGAX, BMPR2, ADCY7, TACR3, GPR162, SDC2, FCGR2A, PLXDC1, NOTCH1, NPY1R, CX3CR1, BMPR1B, NGFR, NRXN1, PTPRC, ITGB5, SCARB1, HTR2C

Column: mmc3.xlsx-CT6-singlenet-Lgen
Caption: Supplementary data 3
Genes (83): LAMA5, OLFM2, COL4A1, SEMA3A, CX3CL1, SERPINF1, TNC, LAMB1, IL34, OMG, COL6A1, FGF2, VCAN, LGALS1, PSEN1, RTN4, LAMA3, SERPINE1, HGF, COL9A3, HLA-E, COL4A2, LAMC1, NXPH2, ANXA1, APP, NGF, CHRDL1, GNAS, LAMA1, HLA-A, COL4A3, B2M, CADM1, THBS2, COL9A1, DCN, EMB, PON2, LAMB2, CD14, PDGFC, CRTAM, LAMA4, DLL1, JAG2, COL9A2, LAMA2, COL5A2, CD36, CDH1, PLTP, SYK, AGRN, BGN, CD22, PTPRC, SEMA3C, C3, ADAM23, PAPLN, CP, SLIT3, HSP90B1, SORBS1, CRH, TAC3, JAG1, IL18, SHANK1, COL16A1, BMP6, GREM1, EFNA1, LGI3, GNAI2, LGI1, SST, SPP1, HRAS, VIP, RGMB, COL4A5

Column: mmc3.xlsx-CT6-singlenet-Rgen
Caption: Supplementary data 3
Genes (79): BMPR2, NOTCH3, SLC40A1, ITGB5, ITGAX, IGF1R, ACVR2A, NPY1R, ITGAE, PTPRM, CSF1R, EPHA7, BMPR1B, TACR1, CD247, ITGAV, TYROBP, PDGFRB, BAMBI, ITGB4, SDC2, CD151, GRM5, APLNR, PLXDC1, FCGR2A, GPR183, VIPR2, ADCY7, IL1RAPL1, ITGB1, ITGA6, KLRD1, CX3CR1, ITGA8, GRM1, TLR2, DYSF, CD22, CRTAM, OPRM1, ACVR1, CD36, TLR1, EGFR, SIRPA, LRP1, ABCA1, CXCR4, ITGA9, ITGA1, NGFR, CDH2, ACVR2B, RGMB, GRM7, ROBO2, STX1A, PLXNA1, NRP2, P2RY13, SSTR2, HTR2A, SLC16A7, BMPR1A, CD44, PTPRC, CACNG2, NRP1, P2RY12, CADM1, PDGFRA, PLXDC2, TLR4, PTPRF, PLXND1, KLRG1, TSHR, NRXN1

Column: mmc3.xlsx-AD1-singlenet-Lgen
Caption: Supplementary data 3
Genes (126): EFNA1, SPP1, COL11A1, TLN1, APP, ENHO, AGT, C5, ADM, TAC3, PSEN1, TAC1, NLGN2, NTN1, ALCAM, LRFN2, SEMA3D, NTN4, CX3CL1, FGF1, DLL1, FN1, LAMC1, WNT2B, JAG1, SERPING1, HLA-A, COL7A1, LAMB2, VEGFB, ADAM10, SEMA6D, CSF1, SORBS1, JAM2, LAMB1, GNAI2, GDF11, GNAS, BMP7, COL4A1, COL9A1, CNTN2, LAMA2, FGF2, LAMA5, CXCL2, L1CAM, SHANK2, VCAN, SEMA4A, VEGFA, SIRPA, SLITRK1, CALCB, TGFB1, SEMA3C, IL16, IGF1, CD22, JAG2, VCL, AGRN, COL16A1, CD9, HRAS, SEMA3E, HLA-E, ADAM23, PTPRZ1, EFNB2, RIMS2, COL9A2, DKK2, BSG, TNC, FGFR2, COL4A2, CD14, LAMA4, LAMA1, BGN, LGI3, ADAM28, HSP90B1, COL6A1, PTPRK, COL4A5, TGFB2, C3, SEMA3B, TCTN1, RGMB, CP, PTPRC, NLGN3, NID1, MDK, CDH1, SPTBN2, LGI1, DCN, SEMA6B, COL5A2, COL9A3, NPNT, LIN7C, VIP, EFNA5, EPHA3, SHANK1, HSP90AA1, COL4A3, LGALS1, CHRDL1, CRTAM, B2M, RGMA, CADM1, THBS2, NLGN1, CD36, SEMA3A, SYK, LAMA3, SERPINF1

Column: mmc3.xlsx-AD1-singlenet-Rgen
Caption: Supplementary data 3
Genes (121): VIPR2, BMPR1A, BMPR2, NRP1, EPHB1, ADCY7, PLXNA2, PLXNB1, S1PR1, GRIN2D, ITGAE, ACVR2B, ITGB8, TYROBP, TLR1, UNC5B, S1PR5, TLR4, NT5E, LRP6, SDC2, GPR39, IGF1R, APLNR, GALR1, PLXNB2, TSHR, UNC5A, EGFR, BAMBI, EPHA10, ADCY8, PTPRK, SSTR2, ITGA1, ITGA3, GRIN2C, MAG, CADM1, ALK, ERBB4, GRM1, HTR2C, CRTAM, PTPRA, BMPR1B, ABCA1, GPR37L1, ITGB5, GRM8, SLC40A1, EFNA5, ALCAM, CD69, PTPRU, ITGB1, EPHB2, HRH3, ITGA2, ACKR3, CD44, ITGAV, ITGA6, ADCY9, TACR3, GPR17, CSF1R, TGFBR1, ADCY1, PLXDC2, SLC16A1, NOTCH3, EDNRB, CX3CR1, PTPRS, KCND2, TMEM67, CACNG4, ADCYAP1R1, P2RY14, TNFRSF21, GRM7, SDC3, GRM4, ITGA9, LRP1, P2RY12, CFTR, CD151, NOTCH2, P2RY13, PLXND1, KCNJ10, CD83, NPY1R, ITGAX, PTPRF, PTH1R, ITGA8, RGMB, CD22, KREMEN1, PLXDC1, CALCRL, CNTN1, GPR19, RXFP1, PTPRC, GABBR2, DDR1, STX1B, TLR2, OPRM1, ACVR1B, CD247, L1CAM, FCGR2A, CXCR4, FZD3, ACVR2A, NOTCH1

Column: mmc3.xlsx-AD2-singlenet-Lgen
Caption: Supplementary data 3
Genes (69): COL9A1, NXPH2, COL16A1, ANXA1, COL4A1, LAMA2, JAG2, COL4A2, LAMC1, IGF1, CADM3, SORBS1, HLA-A, NGF, CP, LAMA4, LAMA5, SERPINE1, TNC, BMP6, PTPRC, COL6A1, LAMA3, JAM2, PSEN1, SYK, RSPO2, AGRN, CD36, LAMB1, FGF9, SST, COL9A3, VCL, SEMA3E, RTN4, EFNA5, TCTN1, GPI, RGMA, PNOC, COL4A3, DLL1, AGT, NPNT, OMG, EMB, RGMB, TAC3, LAMB2, TAC1, COL9A2, APP, COL4A5, THBS2, ADAM28, GNAI2, LAMA1, CXCL2, PAPLN, PON2, PDGFD, L1CAM, VIP, ENHO, GNAS, CALCB, JAG1, HSP90AA1

Column: mmc3.xlsx-AD2-singlenet-Rgen
Caption: Supplementary data 3
Genes (67): ADCY7, TACR1, P2RY13, FGFR1, SIRPA, AMFR, SLC16A7, ITGA3, ZNRF3, NOTCH1, ACVR2A, SORT1, NGFR, TLR4, MAGED1, NRXN1, ITGAX, SSTR2, CADM3, ITGA8, BMPR1B, ITGB1, LGR4, BAMBI, NOTCH2, CALCRL, FCGR2A, ACVR1, ITGB5, CFTR, GPR19, SORCS3, ITGB4, NRP1, ITGA7, SLC40A1, NOTCH3, ITGA6, RNF43, DYSF, NT5E, PDGFRB, HTR2A, VIPR2, BMPR2, RPSA, GRM7, EGFR, FGFR3, CD247, LRP1, TSHR, P2RY14, P2RY12, EPHA7, ITGAV, PLXND1, ITGA2, ADCYAP1R1, PMP22, EPHB2, PTH1R, PDGFRA, ITGA1, TMEM67, ACVR2B, CXCR4

Column: mmc3.xlsx-AD3-singlenet-Lgen
Caption: Supplementary data 3
Genes (117): HSP90B1, SERPINE1, ADAM28, ADAM15, BGN, FBLN1, LAMA5, FN1, PDGFD, LGALS1, CXCL2, JAM2, TF, GNAS, ADAM17, CD14, AMH, AGT, COL6A1, NTRK3, COL4A2, SERPINF1, RTN4, FGF14, EDIL3, TGFB2, NXPH1, SERPINE2, CD47, L1CAM, PDGFC, IL34, VCAN, CRTAM, ANXA1, THBS2, LAMA2, APOE, VEGFA, COL4A5, LAMB1, JAG2, LAMA3, LGALS3BP, NRG3, NXPH2, DCN, CX3CL1, CD22, CALCB, CRH, COL9A2, FGF9, FBN1, TIMP2, LGI1, AZGP1, PSEN1, HSP90AA1, C1QB, LAMB2, C3, PTPRM, GNAI2, PNOC, BMP6, TNC, COL9A3, COL5A2, SYK, OLFM2, SEMA3C, COL5A3, AGRN, ITGAV, EFEMP1, ADAM9, JAG1, LAMC1, NCAN, APP, PTPRC, TAC3, CP, RIMS1, SHANK1, MFGE8, COL9A1, ADM, A2M, COL14A1, LAMA4, CACNA2D3, LIN7C, FGF13, FGF2, HLA-E, TAC1, IGF1, NPNT, DLL1, SLIT1, OMG, C1QA, LAMA1, PLAT, SPP1, PDGFA, SORBS1, PTHLH, COL16A1, CADM1, SEMA3D, CLEC11A, CHRDL1, NGF, GREM1

Column: mmc3.xlsx-AD3-singlenet-Rgen
Caption: Supplementary data 3
Genes (94): AR, SIRPA, APLNR, TSHR, BMPR2, ACVR2A, ITGA7, TACR1, NOTCH2, S1PR1, CRHR1, TGFBR1, CACNG2, CD44, SDC3, P2RY13, BAMBI, CD151, ITGA2, NRXN1, NOTCH3, CX3CR1, EGFR, GRM1, TYROBP, MAG, MAGED1, NRP1, PTPRS, CXCR4, CRTAM, CSPG4, ITGA8, FGFR1, PTPRM, TLR2, GPR183, EDNRB, SSTR2, NOTCH1, PLXDC1, IGF1R, GRM7, PTPRF, NT5E, ITGB1, ITGA6, DCC, CSF1R, NRP2, ITGA1, CADM1, SLC40A1, ADCYAP1R1, ACVR2B, HTR2C, ACVR1, TLR1, ROBO2, BMPR1A, SORCS3, RGMB, EPHB2, SDC2, ITGB4, FGFR3, LRP1, ADCY7, L1CAM, TACR3, NGFR, ITGAX, CACNG4, TLR4, PTH2R, ITGA3, FCGR2A, CALCRL, ITGAV, PDGFRA, CACNG8, ACKR3, BMPR1B, CD22, THY1, ITGA9, TGFBR2, CNTN1, TYRO3, PTPRC, S1PR5, CACNA1C, GPR162, PTH1R

Column: mmc3.xlsx-AD4-singlenet-Lgen
Caption: Supplementary data 3
Genes (85): LAMA4, TNC, TF, FGF2, COL4A2, PDAP1, SPP1, LAMC1, PTHLH, FGF1, CD14, LAMB2, CADM1, CHRDL1, HRAS, PTN, LGI1, A2M, COL5A3, ANXA1, PTPRK, NGF, COL16A1, SHANK1, TAC3, GNAS, HLA-E, CSF1, RIMS1, LGALS1, LAMA5, COL9A2, VIP, CRTAM, COL9A1, MFGE8, DCN, TAC1, PNOC, SERPINE1, COL4A1, COL4A5, FGF9, FGFR2, C3, L1CAM, JAG2, TGFB2, FGF14, CP, SORBS1, GNAI2, COL6A1, VCAN, FGF13, COL4A3, EFEMP1, CXCL2, PDGFA, BMP6, LAMA2, ENHO, NXPH1, LAMB1, SLIT1, PDGFC, BGN, LAMA3, AGRN, GREM1, C1QA, FAM20C, PDGFD, NCAN, P4HB, CALCB, MDK, COL5A2, PAPLN, C1QB, ADM, COL9A3, APOE, LAMA1, SEMA4F

Column: mmc3.xlsx-AD4-singlenet-Rgen
Caption: Supplementary data 3
Genes (80): SDC2, SIRPA, NOTCH3, MXRA8, ADCY7, CACNG8, S1PR1, NOTCH2, GRM7, ACKR3, CACNA1C, CD44, PDGFRB, CADM1, ACVR2A, CNTN1, ERBB4, TGFBR1, NRXN2, PDGFRA, GPR162, CALCRL, ITGA9, ITGB4, SSTR2, ACVR2B, NRP1, TLR1, FGFR1, FGFR3, GPR19, ITGAV, BAMBI, MTTP, ITGA7, TLR4, CRTAM, CACNG2, TLR2, CACNG4, PTH1R, NT5E, LRP1, NRP2, TACR1, CSPG4, SDC3, VIPR2, SORCS3, ITGA1, NRXN1, ROBO2, CD83, PTPRK, BMPR1B, S1PR5, PTH2R, CSF1R, BMPR2, TGFBR2, ADCYAP1R1, EGFR, ITGA6, BMPR1A, L1CAM, ITGA3, ACVR1, P2RY13, CD151, SLC40A1, ITGB5, CD69, TYROBP, TACR3, ITGAX, ITGA8, PMP22, GPR183, TSHR, RIPK1

Column: mmc3.xlsx-AD5-singlenet-Lgen
Caption: Supplementary data 3
Genes (100): COL9A2, OMG, PTPRZ1, SLIT2, SHANK1, LGI1, COL14A1, CADM1, LAMA1, VEGFA, PDGFA, HLA-E, APP, PDGFC, GNAI2, EFEMP2, LAMC1, COL16A1, BMP6, PSEN1, SEMA4F, NGF, CHRDL1, DKK2, PDGFD, CD9, COL9A3, OLFM2, CX3CL1, COL5A2, GREM1, ADM, EFNA5, NTN1, LAMA4, COL9A1, PON2, IL16, VIP, COL6A1, HSP90B1, DLL1, AGT, PNOC, FGF14, COL4A5, ADAM23, LRFN2, TNC, GNAS, EMB, SHANK2, RPH3A, CRTAM, LIN7C, CD14, RTN4, ADAM10, FN1, THBS2, COL4A1, LAMA3, C3, ALCAM, LGI3, SERPINE1, IL18, HSPA1A, LAMB1, HRAS, IGF1, SEMA3C, NRG4, AGRN, LAMB2, NTN4, PTPRC, BGN, NID1, SLIT1, VCAN, CXCL14, SYK, LGALS1, COL4A2, DCN, EFNA1, NPNT, ADAM9, JAG2, L1CAM, LAMA2, ANXA1, ANGPT1, LAMA5, TGFB2, NXPH1, COL4A3, JAG1, CP

Column: mmc3.xlsx-AD5-singlenet-Rgen
Caption: Supplementary data 3
Genes (94): TLR2, MAGED1, NOTCH3, HTR2C, UNC5A, FGFR1, CADM1, SDC2, ITGA8, ITGA7, EPHA10, SORCS3, STX1A, RIPK1, GALR1, CNR1, VIPR2, BMPR1B, ITGA3, GPR39, ACKR3, ITGB5, PTPRC, ABCA1, DDR1, TSHR, TGFBR2, SLC40A1, ACVR1, SLC16A7, CACNG4, PTH1R, SORT1, RGMB, HTR2A, CD22, CNTN1, L1CAM, CALCRL, UNC5D, ITGA2, NRXN1, ITGAX, EPHB2, CX3CR1, EGFR, CRTAM, ALCAM, NGFR, TGFBR1, PLSCR4, GRIN2D, ITGB4, IGF1R, FCGR2A, FGFR3, GRM1, BAMBI, RPSA, TYROBP, PDGFRA, KREMEN1, ADCYAP1R1, NRP2, HRH3, ACVR2B, ROBO2, GPR183, ITGA6, BMPR2, ITGAV, TLR4, CXCR4, ACVR2A, NRP1, BMPR1A, IL1RAPL1, GRM7, GABBR2, ITGA9, PMP22, GRM5, NRXN2, NPY1R, ITGA1, ERBB4, ADCY1, SSTR2, GRM4, ITGB1, TLR1, CACNG8, PDGFRB, CD44

Column: mmc3.xlsx-AD6-singlenet-Lgen
Caption: Supplementary data 3
Genes (153): PDGFA, SEMA6D, PDGFC, LAMA2, SLITRK1, SEMA6A, JAG2, PDAP1, CADM3, IL16, CHRDL1, LRFN5, HRAS, IGF1, DCN, NTN4, GDF11, TGFB1, DLL1, NXPH2, IL18, NTN1, CNTN6, LPL, PTPRZ1, CNTN2, CD36, FGF14, LAMA3, FGFR2, COL9A1, COL16A1, SEMA6B, COL4A5, NRG3, EMB, CLEC11A, CX3CL1, VEGFA, JAM2, EFEMP1, NRG4, A2M, GPI, FN1, BMP7, SEMA3A, B2M, FGF13, VIM, PSEN1, COL14A1, EFNB2, GNAI2, HGF, UCN, TNC, DKK2, NLGN2, RSPO2, LAMC1, RGMB, HSP90AA1, AMH, PLAT, THBS2, PNOC, SLIT2, LAMB1, CACNA2D3, CP, C3, COL5A2, COL9A2, SPP1, MDK, COL5A3, EFNA5, COL4A1, HSPA1A, CDH1, EFNA1, LAMA4, FGF1, HLA-A, ROBO2, TIMP2, CXCL14, SIRPA, PON2, SEMA3D, LRRTM4, HSP90B1, SERPINE1, PDGFD, BCAN, APOE, COL4A2, FAM20C, FBLN1, CDH4, ENHO, ADAM28, PTPRC, SYK, LAMA1, AGT, RGMA, COL7A1, COL18A1, LAMB2, TGFB2, CD9, VCL, ADAM10, SEMA3B, OLFM2, AGRN, FGF2, SEMA3E, GNAS, NTNG2, BGN, VEGFB, GREM1, C1QA, ADAM15, COL6A1, HLA-E, EPHB2, BMP6, SORBS1, CALR, NID1, P4HB, COL11A1, COL4A3, SEMA4A, JAG1, COL9A3, ADAM9, NLGN1, LRFN2, RELN, ADM, SHANK2, NXPH1, SEMA3C, VCAN, LAMA5, ALCAM, CD14, L1CAM

Column: mmc3.xlsx-AD6-singlenet-Rgen
Caption: Supplementary data 3
Genes (134): SMAD3, TLR4, RHBDL2, PTH1R, EPHA6, CACNG8, PLXNB2, TGFBR1, KLRG1, PLXNB1, UNC5A, NT5E, TGFBR2, FCGR2A, PLXND1, LRFN5, NRXN1, DDR1, PLXNA1, AMFR, FGFR3, PLXNA4, PLXNA3, CRHR1, PTPRM, CD36, BMPR1A, ITGAE, SLC16A7, RXFP1, AR, ACKR3, TLR1, P2RY14, TLR2, HRH3, PTPRS, KREMEN1, GABBR2, HTR2A, GALR1, CSPG4, NOTCH3, EPHA7, PDGFRA, ITGA8, GRM1, CD247, EFNA5, ZNRF3, P2RY13, ADCYAP1R1, LRP1, TSHR, EGFR, IL1RAPL1, ITGB8, CD83, MTTP, LRP6, EFNB2, S1PR5, ACVR1, CALCRL, FGFR1, SDC3, ACVR1B, RNF43, CD44, ITGB1, SLC40A1, ITGB4, BAMBI, SDC2, EPHB1, ITGA3, NRXN2, NOTCH2, ITGA7, EPHA10, CX3CR1, PTPRU, GPR17, RGMB, BMPR1B, L1CAM, LRRC4C, S1PR1, LGR4, ITGAV, ROBO2, CNTN1, EPHB2, IGF1R, EDNRB, CD22, KLRD1, EPHA4, GRM7, OPRD1, CDON, ITGB5, CADM3, ACVR2B, GRIN2D, NPY1R, TYROBP, OPRM1, SCN8A, GRIN2C, ERBB4, ITGA9, CXCR4, PTPRF, ITGA2, BMPR2, PLXNA2, ADCY1, MXRA8, GRM5, ALK, APLNR, NOTCH1, NRP1, CDH2, ACVR2A, GPR19, EPHA5, PDGFRB, ITGA1, CACNG2, CD151, ITGA6, ITGAX
